Paper: PMC7876141 (part 3 of 3)
Source: Rummagene, which extracts columns of genes from supplementary tables. Genes are given as human symbols even where the study used another organism, and not in the table's order.

Column: 41467_2021_21081_MOESM10_ESM.xlsx-Terms_with_Genes_down_SV-Symbol
Caption: We found thousands of gene expression correlates of overall SSV burden levels (Fig. **7**)  Supplementary Data 7
Genes (707): SSTR1, TST, BCAT2, DHRS12, MRPS28, NTRK3, HSD17B14, AFAP1L2, SH3D19, AQP5, NAA60, GDPD2, ADARB2, POMC, SLC41A3, WFS1, PNPLA6, DHRS7B, PLPP4, MT1A, ERMP1, NTM, SLC30A10, PDE11A, DGKG, SHE, USP43, SNX1, LDB1, CD160, SCAMP2, RYR1, RAB11B, SIRPA, PLEC, NMNAT2, SOX15, PKP2, ENDOU, ALOX12B, ITGB4, PSMB10, DAO, CAPN2, CITED4, ACADS, FOXO4, PIK3CD, SYNDIG1, NDUFS7, GBGT1, ETFB, CHAD, ABAT, S100B, OPCML, PDLIM2, KY, EVI5L, VCAN, INPP5D, COL20A1, BCAR1, MSRB2, EMC8, ABHD4, RPS6KA5, ADD1, DOCK6, CRADD, NKAIN3, ZBED3, AJAP1, EMILIN3, ACSM5, LPP, NTN4, FRMD5, ZNRF2, SLC27A4, SPOCK2, AKR1C1, SNX33, GNA12, MARVELD2, ADD2, ACAA2, ERBB3, NR2C2, MUSTN1, CCM2L, RNF44, MGAT5, SNN, LRRC4B, DSCAM, RHBDF1, COTL1, GLTP, PODXL2, ULK2, HPD, HIP1R, MED29, GRIK5, TMEM163, MKNK1, AKR1E2, CTSF, ACADL, TNXB, HTR3D, FRMPD3, PPM1L, SERINC5, ABCA3, CD200, PHLDB1, GSTM3, RANGRF, EFNB3, EPDR1, CYP46A1, KIF13B, NDRG2, SORBS3, SLC48A1, POMGNT2, MT1M, ZFP36L1, TMPRSS5, MEGF10, PAQR6, SLC28A1, RHOB, ALAD, SLC26A9, SP2, CELF2, SLC2A1, SLC12A1, PRR12, SPTBN1, ATP10B, SLC6A20, PECR, WWC1, METRN, ARHGEF5, PON3, KSR1, LIMS2, SYTL1, MPRIP, EHD3, B3GALT4, NIPAL3, DHRS3, CORO7, TJP2, NFE2, CACNA1D, PABPC1L2B, LDHD, SDR39U1, NEBL, QPRT, CHST11, MYH14, PCDHGC4, MYCL, TSTD1, ZIC3, KCNC3, DUSP22, CYFIP2, LYL1, COX4I1, RYR3, AMER2, TMC5, TMEM256, ASB13, PIGZ, IL17RD, LCN12, STX8, DPY19L3, PPP1R1A, FBH1, MRTFA, UBXN6, HDAC7, GAL3ST1, DOCK5, SLMAP, SMDT1, KLF2, BDH1, PALD1, PLAAT3, NET1, SFRP4, GPR17, UBAP1, SULT1A1, TK2, CES1, CYP4B1, POLR2J2, MEGF11, LGI1, MAF, PADI2, CRISPLD2, RAMP2, HSD17B4, MARVELD3, SRR, ALDH4A1, RGS11, AGFG2, SLC29A2, SLC22A17, MOCS1, CYP7B1, PPP4R4, UNC13B, SLC43A2, ALDH7A1, HSPA2, RCAN3, BAG1, CYP2A7, CLDN1, BMP1, PUDP, ASTN2, MRFAP1, PKD1L1, CLIP2, IL6R, SYNPO2, GORASP1, EIF4G2, AMT, EXD2, PPP1R13B, MYOM1, MYO16, AK3, ANXA3, HDAC5, MYRIP, ITSN1, SH3GLB2, OLFM2, PLEKHH1, TALDO1, FRY, NDUFA13, STK32A, CLPTM1, TGFA, PHF21A, CMTM4, RAB6A, TADA2B, TRAPPC1, DELE1, PTPRE, ZSWIM5, VANGL2, VTI1B, ARNT2, JUP, SLC22A15, ZDHHC3, MAN1C1, MINK1, RABAC1, CD37, ALDH2, GPR27, SOX17, MAST4, SLC27A5, CUEDC2, ODAD1, NDST1, MT1F, LLGL1, PIK3C2B, TRIM62, SIDT2, F3, TMOD1, TMC2, LCAT, KIF1C, ATP6V0A4, FA2H, RUBCN, TNR, CMTM5, NDN, CDA, SRGAP2B, RNASEH2C, HDHD2, PLEKHB1, TFEB, BRINP1, INPP5K, FKBP8, DGKA, EPB41L1, MYLK, SYT9, ATG2A, LYPD5, CRAT, BCAS1, MMP28, WIPF2, SOX10, AKR1C3, PRAM1, ITPK1, DEFB1, MED11, MED12L, AKTIP, PLAGL1, GSTO2, GRHPR, DDX41, SPACA6, GDPD5, BNIP3L, RAB8A, PTOV1, DHTKD1, LMCD1, RBP1, ARHGAP27, PAQR7, IGSF9B, PRIMA1, GPD1L, NLRP1, MITF, ALOX5, POLR2E, SEMA3B, SIRT2, GOLPH3, KCNAB1, ASRGL1, CPAMD8, MVB12B, SLC6A1, CHP1, NAALADL1, KCNQ4, CHST8, PTPN23, DHRS1, ACOX3, CHADL, IRAG1, EDN1, PELI1, APLNR, ZNF516, AMOT, CADM4, RAPGEF3, KIF13A, FBXW4, PLXNB3, ECHDC2, USP46, REPS2, CTDNEP1, NLRX1, MYADM, VLDLR, PTDSS2, NMNAT3, TRAPPC9, CYBA, ABCB11, SYCE1L, PHF12, ABHD14A, MAP7D1, B3GNT7, RAB4B, MSRA, RAB4A, EMC10, CERS4, NKD1, TNFRSF21, CHKB, PTPRJ, GSTM2, ZHX2, ATP13A4, RASSF2, CYB5D2, HMBOX1, PACS2, LHPP, C4A, REEP2, CST3, PAWR, PTGDS, DOCK9, MYZAP, WFDC2, BCAR3, MED28, CSF3R, GLUL, TPGS1, TPCN1, SLC7A8, PTPRM, LTC4S, SSPN, PPP2R2B, KANK1, OSBPL2, RAB6B, CRYL1, ATP10A, GIPC1, NAV1, NKAIN4, ASAP3, SNX22, ITGA6, FKRP, MSRB1, NHERF1, RMND5B, BICD2, ZMYND11, FHIT, SORL1, SMOC1, PLEKHG3, TECPR2, PPP1R13L, EPB41L4A, HECW1, VPS53, CHST15, ACAA1, COL9A2, PDE6D, UBE2G1, DNAJB12, CYP4F3, FXYD1, WSCD1, MON1B, GAB2, TMT1A, TNS2, STX7, GRIA1, SPG7, PLIN5, MYO5C, NFASC, RPS6KA2, GALT, SERP2, SUFU, C4B, GABARAP, CLN8, PPP1R16B, PCSK1N, MED16, ADRB2, RANBP3, PACS1, ENHO, TENM2, NPRL3, LGR4, ATF6B, JAZF1, PCDH7, PBX3, RAB10, GCLC, BTD, DEAF1, TERF2, ZFYVE21, CAPSL, WDFY3, RILPL1, MARK4, NPPC, CYP4F2, ATXN1, EPHX1, PHACTR2, LRRC4, SDCBP2, SCAF1, LSR, LRP1, PLLP, VIPR2, RASIP1, STARD3, PYGM, GNG7, CYP27A1, RGCC, CAB39L, GNAI2, SNTA1, FGD3, TBC1D9B, TRAK1, THSD4, ALDH6A1, GRIA4, CTNNBIP1, ADD3, NDFIP1, MYOT, DPP10, TMEM108, SLC44A2, MECR, MTMR7, CCSER2, RABGGTA, RTKN, WWP2, ARHGAP31, PNKD, POLR2L, OSBPL10, MMP25, DNAJC1, RASGRP2, RMDN3, NLGN2, TBC1D17, NXNL2, SCUBE2, ZBTB4, PPARG, NDUFB10, HYI, CLDN11, ATOH8, PAMR1, SELPLG, MAP3K5, ST6GALNAC1, CAT, CAMK2G, MLNR, ERCC6, PGAM2, SBF2, SLC30A8, DENND2B, PABPC1L2A, PI16, CDC42BPB, TET3, ST6GALNAC2, ABCB1, PPARD, CACNG4, SNX21, HRH2, PLEKHA7, KAT5, CYB5R2, PBLD, LGI4, SCN4B, TP53I3, SLC6A13, REEP5, SUPT3H, SLC25A23, GPR179, ACSF2, ARHGAP22, GSTM5, ATP1A2, TRAPPC6A, USF2, MEGF8, APBA1, EPN2, ARHGEF10, MGLL, SIGMAR1, PEBP4, RLBP1, MPL, GSG1L, CLSTN1, CACNA1A, ZNF580, CUX1, DENND2A, NTHL1, CHL1, MGMT, CALCOCO1, AR, PINK1, EHF, KLHL3, FAM110C, ARG1, ARSA, CPNE6, PLPPR1, PPIF, PRODH, TNS3, RRAD, EPM2A, SLC27A1, CTSH, CDH3, LPCAT2, ZBTB16, PLEKHG1, AKR1C2, PLEKHA2, TBC1D14, CDIP1, SESTD1, TMEM8B, HIPK2, HVCN1, CAPN1, FCSK, GALNT10, ARPIN, ASIC1, RRBP1, CYP4F12, SELENBP1, ZNF385A, KAZN, DEF8, SGPP2, SEC14L6, CHMP1A, APOD, TEX2, SLC16A14, SLC25A11, PINLYP, APCDD1, SCNN1A, TOM1L2, MYO1F, TRPM3, ADCY6, NEIL1, AIFM3, COMT, TNFSF12, CLEC16A, MAOA, WDR11, B3GAT2, DUSP15, LRRN2, ANK3, ADGRL1, DMKN, TMEM129, S1PR1, PSD4, GOLM2, DAB2IP, MAP7, BLOC1S1, CES2, NDUFA3, ZCCHC14, CIB2, PPP1R12B, DCDC2, MECOM
